Paper: PMC11203675
Source: Rummagene, which extracts columns of genes from supplementary tables. Genes are given as human symbols even where the study used another organism, and not in the table's order.

Column: ijms-25-06460.nxml-Table_1-Interleukins
Genes (7): IL4 IL11 MMP7 IL18 MMP3 IL13 MUC1
